Paper: PMC12161472
Source: Rummagene, which extracts columns of genes from supplementary tables. Genes are given as human symbols even where the study used another organism, and not in the table's order.

Column: MOL2-19-1633-s006.pdf-0-CENPE_MAP4K4
Genes (33): ANLN ANXA2 ASPM AURKA BRD8 BUB1 BUB1B CCNF CDCA3 CDK1 CDKN1B CDKN2D CEP55 CKAP2 CKAP2L CKS2 GNAS HJURP KIF11 KIF2C LOX MKI67 NCAPD2 NUF2 NUSAP1 PLK1 PRC1 RHEB SERPINE1 TNFRSF10B TOP2A UBALD2 UBE2C

Column: MOL2-19-1633-s003.docx-0-Gene
Genes (37): AMOTL2 ANKRD1 ANLN ARL4C CCN1 CCN2 CENPE COPE CORO1C EMP3 ENO1 EPHA2 F3 FOSL1 FSCN1 GNB2 HMGA1 HMGB2 IER2 KRTAP2-3 LGALS1 LMNA MAP4K4 MDM2 MKI67 MT-CO3 MYADM MYL6 NIBAN2 PRDX5 S100A16 S100A6 SERPINE1 SNX5 TMSB4X UBE2C UGCG

Column: MOL2-19-1633-s003.docx-1-Gene
Genes (64): ANLN ANXA2 APLP2 ARHGAP11A ARL4C ARL6IP1 ASPM AURKA BRD8 BUB1 BUB1B BUB3 CALM2 CCDC85B CCNF CDCA3 CDK1 CDKN1B CDKN2D CENPB CENPE CENPF CEP55 CKAP2 CKAP2L CKAP5 CKS2 ELOB FAS GNAS H3-3B HJURP HMGB2 IGFBP7 KIF11 KIF20A KIF2C LMNA LOX MKI67 MZT1 NCAPD2 NUF2 NUSAP1 ORAI1 PLK1 PLOD2 POLR2L PRC1 RHEB RPL18A RPLP2 RPS28 RPS9 SERPINE1 SLC16A3 TNFRSF10B TOP2A TPX2 TRIM59 TUBA1C TXNRD1 UBALD2 UBE2C

Column: MOL2-19-1633-s003.docx-6-Gene
Genes (28): AMOTL2 ANKRD1 ARL4C CCN1 CCN2 COPE EMP3 ENO1 EPHA2 F3 FOXM1 FSCN1 GAPDH GNB2 HMGA1 IER2 KRTAP2-3 LGALS1 LMNA MAP4K4 MYADM MYL6 NIBAN2 PRDX5 S100A16 S100A6 TMSB4X UGCG
